Paper: PMC8484685
Gene lists read by software from the paper's tables and supplementary files (Rummagene). Names were converted to human gene symbols, whatever the organism studied; row order is not kept.

Column: main.nxml--Unnamed_0
Caption: prediction tasks and their corresponding AUROC with 95% confidence intervals (CIs) are shown in **Table 1**  AUROC of the best models for each taskHistologyCNV-H from endometrioidCNV-HPOLECNV-LTP53FAT1MSI-highZFHX3PTENFGFR2MTORCTCFPIK3R1PIK3CAARID1AJAK1CTNNB1KRASFBXW7RPL22BRCA2
Genes (17): ZFHX3 CTNNB1 POLE CTCF FBXW7 JAK1 FGFR2 FAT1 PIK3CA ARID1A BRCA2 RPL22 TP53 KRAS PTEN PIK3R1 MTOR

Column: mmc3.csv--Feature; mmc2.csv--Feature
Caption: statistical metrics of the test set in the cohort independent split trials are in **Table S2**  Table S2. Statistical summary of cohort independent data split models, related to Figure 5
Genes (19): PPP2R1A ATM FGFR2 ZFHX3 PIK3R1 MTOR FAT1 POLE JAK1 PIK3CA CTCF ARID1A TP53 PTEN BRCA2 FBXW7 KRAS RPL22 CTNNB1
